Paper: PMC10330279
Gene lists read by software from the paper's tables and supplementary files (Rummagene). Names were converted to human gene symbols, whatever the organism studied; row order is not kept.

Column: v1.xml-Table_1-Gene
Genes (13): CCL1, CCL2, CCL3, CCL4, CCL5, CCL8, CCND1, CCR1, CCR2, CCR3, CCR4, CCR5, GAPDH
